Source: Rummagene, which extracts columns of genes from supplementary tables. Genes are given as human symbols even where the study used another organism, and not in the table's order.

Genes (6): ACTL6A SMARCB1 SMARCC1 SMARCC2 SMARCD2 SMARCE1
Column: media-1.pdf-225-ARID1A_B

Genes (7): ACTL6A BCL7B SMARCA2 SMARCA4 SMARCB1 SMARCD2 SMARCE1
Column: media-1.pdf-225-SMARCC2

Paper: PMC12324477
